Paper: PMC4050352
Gene lists read by software from the paper's tables and supplementary files (Rummagene). Names were converted to human gene symbols, whatever the organism studied; row order is not kept.

Column: main.nxml--Unnamed_0
Caption: performed in silico analysis of transcription factor binding sites in their putative regulatory regions (**Table 1**)  Chromatin Immunoprecipitation Sequencing Data Showing Transcription Factor Binding Sites in Regulatory Regions of Intercellular Signaling Genes Selectively Expressed in Top, Triple-High, or High Cell Subpopulations, Based on ENCODE Peak Calls in H1 ESC ±10 kb of UCSC Transcript Models Using hg19 AssemblyNODALCERGDF3cACVRIBLEFTY1dTDGF1eCD9ERBB3EPCAMEPHA1HAS3CDH3LCK
Genes (8): CD9, CDH3, EPCAM, EPHA1, ERBB3, HAS3, LCK, NODAL
